Paper: PMC13541616
Gene lists read by software from the paper's tables and supplementary files (Rummagene). Names were converted to human gene symbols, whatever the organism studied; row order is not kept.

Column: 41559_2026_3140_MOESM4_ESM.xlsx-Table_S4-Unnamed_17
Genes (293): ABCC10, ABO, ACAD10, AGT, AK5, AKAP6, ALPK3, ANKRD44, APOC4, APOE, ARF1, ARHGAP15, ARHGAP42, ARID4A, ARPC1B, ATG7, ATP5MC1, ATP6V0A1, ATXN2, BCAM, BCAP29, BCL11A, BEND3, BLTP3A, BNC2, BPTF, BSN, BTN3A2, BTRC, BUD13, C6orf15, CABCOCO1, CABP1, CACNA1C, CADM2, CALCRL, CARMIL1, CC2D2A, CCDC170, CELSR2, CETP, CFTR, CHRNA2, CHRNA3, CHRNA5, CHRNB4, CLCN6, CLU, CMIP, COG2, COL4A1, COMMD1, CPEB4, CPQ, CPSF4, CRACDL, CWF19L2, CWH43, CXXC4, CYP11B2, CZIB, DACH1, DAG1, DCAF16, DCLRE1B, DHX38, DHX58, DLST, DMRT1, DUSP6, EBF1, EDEM3, EIF2AK3, EIF2AK4, EML4, EPHA5, EPHB1, EPHX2, ERBB4, ESYT3, ETF1, EXOC6B, FAIM, FAM186B, FAM53C, FGD6, FLT3, FMNL3, FOXO3, FOXP2, FRYL, FTO, FURIN, FUT2, GAB1, GABRB1, GADD45G, GBX2, GDPD5, GMPPB, GNAI3, GPX6, GRHL1, GRK4, GTF2I, GUCY1A2, H1-3, H1-6, H3C1, H3C8, H4C4, H4C8, HDAC9, HFE, HIP1, HLA-B, HMG20A, HMGA2, HNF1A, HOXA13, HOXA6, HPR, HSCB, HTR4, HTT, HYKK, IGF2BP1, IGF2BP2, IGF2R, IL6R, ILF3, ILRUN, IP6K1, IREB2, ITPR2, ITPR3, JCAD, KAT2A, KCNH3, KCNK3, KCNK5, KDM4A, KLC1, KLHL3, LAMP3, LMCD1, LPA, LPL, LRP1B, LRRTM4, LVRN, MAGI2, MAGI3, MAML3, MAMSTR, MAP3K1, MECOM, MED17, MICB, MIEN1, MLIP, MLLT10, MMP15, MON1A, MPI, MSANTD1, MST1R, NAA16, NAA25, NAGLU, NDUFA12, NDUFA2, NDUFA7, NECTIN2, NFATC2, NLGN1, NME7, NMT1, NOTCH2, NPC1, NPPB, NRG1, NRXN1, OCIAD1, OPCML, OVOL1, P4HA2, PARD3B, PASK, PCM1, PDE3A, PEX13, PHIP, PHTF1, PIK3CB, PINX1, PIP4P2, PKD1L3, PLCL1, PLEKHG1, PLPP3, PMFBP1, PPIP5K1, PRC1, PROX2, PRPF40B, PSMA4, PSMB8, PSORS1C1, PTCD1, PTPN11, PTPN22, PTPRF, PTPRG, PUS10, RAB5C, RAC1, RBFOX1, RCAN1, RERE, RGS12, RGS7BP, RIOK3, RPS6KA4, RSBN1, SAAL1, SCARB1, SCGN, SDCCAG8, SDK1, SEC16B, SEMA5A, SH2B3, SH3PXD2A, SHROOM3, SKAP2, SLC17A1, SLC17A3, SLC22A1, SLC22A2, SLC22A3, SLC35D4, SLC44A2, SLC4A7, SLIT3, SLTM, SMLR1, SNRPC, SORT1, SOX7, SPATA18, SPC24, STAG1, STAT3, STXBP4, SVEP1, SYNE1, SYNPO2L, TERF2, THADA, THRB, TMBIM6, TMEM106C, TMEM87B, TNKS, TNRC6A, TOX, TOX3, TRAIP, TRPC4, TRPM3, TSC22D2, TTC13, TTC28, TUBG2, UBE2Z, UNC13C, USH2A, USP24, USP28, USP34, USP38, WDR72, WNT3, WWP2, YLPM1, ZKSCAN5, ZNF655, ZNF683, ZNF789, ZSCAN23, ZW10, ZZEF1

Column: 41559_2026_3140_MOESM4_ESM.xlsx-Table_S6-Unnamed_17
Genes (89): ALCAM, AMBRA1, ANKRD44, ARAP3, ASTN1, C2, C6orf15, CADM2, CDC42, CKAP5, CPS1, CRHR1, CUTA, DAB1, DAXX, DBNDD1, DEF8, DENND1A, DENND1B, DENND4B, DLGAP5, DNAH11, DTD1, EEFSEC, ELAVL2, ESR1, EYA2, FADS1, FADS2, FANCA, FBXL20, GALNT13, GFRA3, GMPPB, GPC6, HDAC7, HLA-DMA, HORMAD2, IP6K1, ITPR2, KITLG, LANCL1, LRP1B, LTAP1, LUZP2, MADD, MANBA, MAPT, MED1, MEF2C, MST1R, MTMR3, MYO15A, MYRF, NCKAP5L, NMB, NR1D2, NRXN1, NSF, PCDH7, PGAP3, PLEKHM1, PNMT, PPM1F, PSMD3, PTBP2, RAD51, RBM5, RBM6, SDK1, SGF29, SGMS1, SHTN1, SORCS3, ST18, STARD3, SYNGAP1, TCF4, TNRC6A, TRAIP, TRANK1, TUFM, UBE2E1, VRK1, VWC2L, WNT3, WNT4, ZNF420, ZNF652

Column: 41559_2026_3140_MOESM4_ESM.xlsx-Table_S7-Unnamed_20; 41559_2026_3140_MOESM4_ESM.xlsx-Table_S7-Unnamed_21
Genes (5): MON1A, SDK1, SNX29, TRAIP, WNT3

Column: 41559_2026_3140_MOESM12_ESM.tsv--SYMBOL
Genes (325): ABCC10, ABO, ACAD10, AGT, AK5, AKAP6, ALPK3, AMIGO3, ANKRD44, AP4B1, AP5B1, APOC1, APOC2, APOC4, APOE, ARF1, ARHGAP15, ARHGAP42, ARID4A, ARPC1B, ATG7, ATP5MC1, ATP6V0A1, ATXN2, BCAM, BCAP29, BCL11A, BEND3, BLTP3A, BNC2, BPTF, BSN, BTN3A2, BTRC, BUD13, C6orf15, CABCOCO1, CABP1, CACNA1C, CADM2, CALCRL, CARMIL1, CC2D2A, CCDC170, CDC25C, CDSN, CELSR2, CETP, CFTR, CHEK2, CHRNA2, CHRNA3, CHRNA5, CHRNB4, CLCN6, CLU, CMIP, COG2, COL4A1, COMMD1, CPEB4, CPQ, CPSF4, CPT2, CRACDL, CWF19L2, CWH43, CXXC4, CYP11B2, CZIB, DACH1, DAG1, DCAF16, DCLRE1B, DHX38, DHX58, DLST, DMRT1, DUSP6, EBF1, EDEM3, EIF2AK3, EIF2AK4, EML4, EPHA5, EPHB1, EPHX2, ERBB4, ESYT3, ETF1, EXOC6B, FAIM, FAM186B, FAM219B, FAM53C, FGD6, FLT3, FMNL3, FOXO3, FOXP2, FRYL, FTO, FURIN, FUT2, GAB1, GABRB1, GADD45G, GBX2, GDPD5, GMPPB, GNAI3, GPR61, GPX6, GRB7, GRHL1, GRK4, GTF2I, GUCY1A2, H1-3, H1-6, H2AC6, H3C1, H3C8, H4C1, H4C2, H4C3, H4C4, H4C6, H4C8, HDAC9, HFE, HIP1, HLA-B, HMG20A, HMGA2, HNF1A, HOXA13, HOXA6, HOXA7, HPR, HSCB, HTR4, HTT, HYKK, IGF2BP1, IGF2BP2, IGF2R, IK, IL6R, ILF3, ILRUN, IP6K1, IREB2, ITPR2, ITPR3, JCAD, KANK3, KAT2A, KCNH3, KCNK3, KCNK5, KDM4A, KLC1, KLHL3, LAMP3, LMCD1, LPA, LPL, LRP1B, LRRTM4, LVRN, MAGI2, MAGI3, MAML3, MAMSTR, MAP3K1, MECOM, MED17, MICB, MIEN1, MLIP, MLLT10, MMP15, MON1A, MPI, MSANTD1, MST1R, MTERF4, NAA16, NAA25, NAGLU, NCAPD3, NDUFA12, NDUFA2, NDUFA7, NECTIN2, NFATC2, NLGN1, NME7, NMT1, NOP14, NOTCH2, NPC1, NPPB, NRG1, NRXN1, OCIAD1, OPCML, OVOL1, P4HA2, PARD3B, PASK, PCM1, PDE3A, PEX13, PHIP, PHTF1, PIK3CB, PINX1, PIP4P2, PKD1L3, PLCL1, PLEKHG1, PLPP3, PMFBP1, PPIP5K1, PRC1, PROX2, PRPF40B, PSMA4, PSMB8, PSORS1C1, PSRC1, PTCD1, PTPN11, PTPN22, PTPRF, PTPRG, PUS10, RAB5C, RAC1, RBFOX1, RCAN1, RERE, RGS12, RGS7BP, RIOK3, RNF123, RPS28, RPS6KA4, RSBN1, SAAL1, SCARB1, SCGN, SDCCAG8, SDK1, SEC16B, SEMA5A, SH2B3, SH3PXD2A, SHROOM3, SKAP2, SLC17A1, SLC17A3, SLC22A1, SLC22A2, SLC22A3, SLC35D4, SLC44A2, SLC4A7, SLIT3, SLTM, SMLR1, SNF8, SNRPC, SORT1, SOX7, SPATA18, SPC24, STAG1, STAT3, STXBP4, SVEP1, SYNE1, SYNPO2L, TAP2, TERF2, THADA, THRB, TMBIM6, TMEM106C, TMEM87B, TNKS, TNRC6A, TOMM40, TOX, TOX3, TRAIP, TRPC4, TRPM3, TSC22D2, TTC13, TTC28, TUBG2, UBE2Z, UNC13C, UQCC2, USH2A, USP24, USP28, USP34, USP38, VSTM5, WDR72, WNT3, WWP2, XRCC3, YLPM1, ZKSCAN5, ZNF655, ZNF683, ZNF789, ZSCAN23, ZW10, ZZEF1

Column: 41559_2026_3140_MOESM12_ESM.tsv--Gene
Genes (317): ABCC10, ABO, ACAD10, AGT, AK5, AKAP6, ALPK3, AMIGO3, ANKRD44, AP4B1, AP5B1, APOC1, APOC2, APOC4, APOE, ARF1, ARHGAP15, ARHGAP42, ARID4A, ARPC1B, ATG7, ATP5MC1, ATP6V0A1, ATXN2, BCAM, BCAP29, BCL11A, BEND3, BLTP3A, BNC2, BPTF, BSN, BTN3A2, BTRC, BUD13, C6orf15, CABCOCO1, CABP1, CACNA1C, CADM2, CALCRL, CARMIL1, CC2D2A, CCDC170, CDC25C, CDSN, CELSR2, CETP, CFTR, CHEK2, CHRNA2, CHRNA3, CHRNA5, CHRNB4, CLCN6, CLU, CMIP, COG2, COL4A1, COMMD1, CPEB4, CPQ, CPSF4, CPT2, CRACDL, CWF19L2, CWH43, CXXC4, CYP11B2, CZIB, DAG1, DCAF16, DCLRE1B, DHX38, DHX58, DLST, DMRT1, DUSP6, EBF1, EDEM3, EIF2AK3, EIF2AK4, EML4, EPHA5, EPHB1, EPHX2, ERBB4, ESYT3, ETF1, EXOC6B, FAIM, FAM186B, FAM219B, FAM53C, FGD6, FLT3, FMNL3, FOXO3, FOXP2, FRYL, FTO, FURIN, FUT2, GAB1, GABRB1, GADD45G, GBX2, GDPD5, GMPPB, GNAI3, GPR61, GPX6, GRB7, GRHL1, GRK4, GUCY1A2, H1-3, H1-6, H2AC6, H2BC4, H4C3, H4C8, HDAC9, HFE, HIP1, HLA-B, HMG20A, HMGA2, HNF1A, HOXA13, HOXA6, HOXA7, HPR, HSCB, HTR4, HTT, HYKK, IGF2BP1, IGF2BP2, IGF2R, IK, IL6R, ILF3, ILRUN, IP6K1, IREB2, ITPR2, ITPR3, JCAD, KANK3, KAT2A, KCNH3, KCNK3, KCNK5, KDM4A, KLC1, KLHL3, LAMP3, LMCD1, LOC124906010, LPA, LPL, LRP1B, LRRTM4, LVRN, MAGI2, MAGI3, MAML3, MAMSTR, MAP3K1, MECOM, MED17, MICB, MIEN1, MLIP, MLLT10, MMP15, MON1A, MPI, MSANTD1, MST1R, MTERF4, NAA16, NAA25, NAGLU, NCAPD3, NDUFA12, NDUFA2, NDUFA7, NECTIN2, NFATC2, NLGN1, NME7, NMT1, NOP14, NOTCH2, NPC1, NPPB, NRG1, NRXN1, OCIAD1, OPCML, OVOL1, P4HA2, PARD3B, PASK, PCM1, PDE3A, PEX13, PHIP, PHTF1, PIK3CB, PINX1, PIP4P2, PLCL1, PLEKHG1, PLPP3, PMFBP1, PPIP5K1, PRC1, PROX2, PRPF40B, PSMA4, PSMB8, PSORS1C1, PSRC1, PTCD1, PTPN11, PTPN22, PTPRF, PTPRG, PUS10, RAB5C, RAC1, RBFOX1, RCAN1, RERE, RGS12, RGS7BP, RIOK3, RNF123, RPS28, RPS6KA4, RSBN1, SAAL1, SCARB1, SCGN, SDCCAG8, SDK1, SEMA5A, SH2B3, SH3PXD2A, SHROOM3, SKAP2, SLC17A1, SLC17A3, SLC22A1, SLC22A2, SLC22A3, SLC35D4, SLC44A2, SLC4A7, SLIT3, SLTM, SMLR1, SNF8, SNRPC, SORT1, SOX7, SPATA18, SPC24, STAG1, STAT3, STXBP4, SVEP1, SYNE1, SYNPO2L, TAP2, TERF2, THADA, THRB, TMBIM6, TMEM106C, TMEM87B, TNKS, TNRC6A, TOMM40, TOX, TOX3, TRAIP, TRPC4, TRPM3, TSC22D2, TTC13, TTC28, TUBG2, UBE2Z, UNC13C, UQCC2, USH2A, USP24, USP28, USP34, USP38, VSTM5, WDR72, WNT3, WWP2, XRCC3, YLPM1, ZKSCAN5, ZNF655, ZNF683, ZNF789, ZSCAN23, ZW10, ZZEF1

Column: 41559_2026_3140_MOESM13_ESM.tsv--SYMBOL; 41559_2026_3140_MOESM13_ESM.tsv--Gene
Genes (105): ALCAM, AMBRA1, AMIGO3, ANKRD44, ARAP3, ARFGAP2, ASTN1, C2, C6orf15, CADM2, CDC42, CDSN, CFAP141, CKAP5, CPS1, CRHR1, CUTA, DAB1, DAXX, DBNDD1, DEF8, DENND1A, DENND1B, DENND4B, DLGAP5, DNAH11, DTD1, EEFSEC, ELAVL2, ESR1, EYA2, FADS1, FADS2, FANCA, FBXL20, FCHSD1, GALNT13, GFRA3, GMPPB, GPC6, HDAC7, HLA-DMA, HORMAD2, IP6K1, ITGAM, ITPR2, KITLG, LANCL1, LRP1B, LTAP1, LUZP2, MADD, MANBA, MAPT, MED1, MEF2C, MST1R, MTMR3, MYO15A, MYRF, NCKAP5L, NMB, NR1D2, NRXN1, NSF, NUP210L, PCDH7, PGAP3, PLEKHM1, PNMT, PPM1F, PSMD3, PSORS1C1, PTBP2, RAD51, RBM5, RBM6, RNF123, SDK1, SGF29, SGMS1, SH2B1, SHTN1, SLC48A1, SORCS3, ST18, STARD3, SYNGAP1, TAPBP, TCAP, TCF4, TMEM258, TNRC6A, TRAIP, TRANK1, TUFM, UBE2E1, VRK1, VWC2L, WDR73, WNT3, WNT4, ZBTB22, ZNF420, ZNF652
